Paper: PMC13561924
Source: Rummagene, which extracts columns of genes from supplementary tables. Genes are given as human symbols even where the study used another organism, and not in the table's order.

Column: Table_1.docx-4-Item_No
Genes (5): C2, C3, C4A, C5, C6
